Paper: PMC13705586
Gene lists read by software from the paper's tables and supplementary files (Rummagene). Names were converted to human gene symbols, whatever the organism studied; row order is not kept.

Column: ppat.1014725.s006.xlsx-Supplementary_File_1_combined_H-Gene
Genes (25): AKAP12, ARFGEF2, CAMK2D, CAVIN1, CD2AP, CRK, DAB2, DEK, DLG1, DLG4, EEF2K, EPS15L1, FLNA, HDGFL2, IL1A, NOLC1, PGAM1, RABGAP1L, SCRIB, SEC62, SLC2A1, SUDS3, TMC8, TOP2A, ZBTB7A

Column: ppat.1014725.s007.xlsx-Sheet1-Unnamed_1
Genes (62): ACACA, ACLY, ACSS2, ATF3, AURKA, AURKB, BATF, BUB1, CCNB1, CCNB2, CCNE1, CCNE2, CDC20, CDC6, CDK1, CENPF, DHCR24, DHCR7, DUSP1, DUSP4, E2F1, E2F2, EGR1, EGR2, ELOVL6, FADS1, FADS2, FASN, FDPS, FOS, FOSB, FOSL1, FOSL2, HMGCR, HMGCS1, IER2, IER3, INSIG1, JUN, JUNB, JUND, KIF11, LDLR, LSS, MAFF, MCM2, MCM3, MCM4, MCM5, MCM6, MCM7, MKI67, MVD, MVK, PCNA, PLK1, SCD, SQLE, SREBF1, SREBF2, TOP2A, TYMS
